Source: Rummagene, which extracts columns of genes from supplementary tables. Genes are given as human symbols even where the study used another organism, and not in the table's order.

Genes (11): AQP10 AQP11 AQP2 AQP3 AQP4 AQP5 AQP6 AQP7 AQP8 AQP9 B2M
Column: cells-11-01892.nxml--Gene
Caption: 3, 4, 5, 6, 7, 8, 9, 10, and 11, and are listed in **Table 1**  Primer sequences used for real-time reverse transcription/polymerase chain reactionAQP2 aAQP3 bAQP4AQP5AQP6AQP7AQP8AQP9AQP10AQP11β-actinB2M

Paper: PMC9221246
